Paper: PMC5442398
Source: Rummagene, which extracts columns of genes from supplementary tables. Genes are given as human symbols even where the study used another organism, and not in the table's order.

Column: or-37-06-3181.nxml--5_-Partner_gene
Caption: fastq files obtained from the Norwegian Sequencing Centre, 31 potential fusion transcripts were found (**Table I**)  Fusion transcripts detected using FusionCatcherAPODNF1NUMBLLRRC71CYP4F24PTIMP1AP2M1UCN2RAB38RP11-108K14.4TNNT3GNG5SCN1BMYOZ1ETHE1APBB1PSMB10LINC01119NIT2PTRHD1ZNF428HCKCPXM1POLR2CHP1BP3TMEM31PORPLEKHO1
Genes (28): ADCY3 CADM4 CCM2L COL1A1 COL1A2 COL7A1 COQ8B COQ9 CTBS CTSC CYP4F12 DVL3 EIF4G3 GRAMD1A HPX IGFBP5 LCAT LSP1 MTG1 PEAR1 RHBDD2 SERPINA3 SETD2 SOCS5 SYNPO2L TBC1D23 VPS45 XRCC1

Column: or-37-06-3181.nxml--3_-Partner_gene
Genes (25): AP2M1 APBB1 APOD CPXM1 ETHE1 GNG5 HCK HP1BP3 LRRC71 MYOZ1 NF1 NIT2 NUMBL PLEKHO1 POLR2C POR PSMB10 PTRHD1 RAB38 SCN1B TIMP1 TMEM31 TNNT3 UCN2 ZNF428
